Paper: PMC9376105
Gene lists read by software from the paper's tables and supplementary files (Rummagene). Names were converted to human gene symbols, whatever the organism studied; row order is not kept.

Column: 41598_2022_18118_MOESM3_ESM.xlsx-Sheet1-Table_S2_29_kinase_hit_list
Caption: K252a, and UCN-01, but not with rebeccamycin or K252c (Figs. 2C, S1, Tables S1, **S2**)  Supplementary Information 3
Genes (28): EIF2AK2, MYLK3, ALK, NTRK2, TAOK3, NIM1K, MAP3K15, CAMK2D, EPHB1, AKT3, TSSK3, RPS6KA5, TSSK2, HIPK2, CAMK4, PDGFRA, DAPK2, BMX, ULK2, PDK4, MAP3K6, JAK1, STK38L, PDGFRB, STK38, CDK15, FRK, MINK1

Column: 41598_2022_18118_MOESM4_ESM.xlsx-FlexiPlate100pmolSO3056885-Unnamed_1
Caption: in the used Chaperone interaction assay library or being frequently altered in GB14–18 (Table **S3**)  Supplementary Information 4
Genes (37): TSSK2, AKT1, RAF1, MAP3K6, PDK4, DAPK2, STK38, CDK4, STK38L, MAPK1, TAOK3, ULK2, CDK15, CAMK4, MAP3K15, PIK3CA, MYLK3, TSSK3, RPS6KA5, JAK1, GSK3B, ALK, HIPK2, BRAF, FRK, PDK1, EIF2AK2, NIM1K, AKT3, CAMK2D, PLK1, PDGFRB, BMX, EPHB1, PDGFRA, MINK1, NTRK2

Column: 41598_2022_18118_MOESM2_ESM.xlsx-Sheet1-Unnamed_3
Caption: with PP2A (CEP-701, K252a, and UCN-01), but not with rebeccamycin or K252c (Figs. 2C, **S1**)  Supplementary Information 2
Genes (300): PRKD2, CSK, MAP3K14, MET, PIM2, TTK, JAK2, CAMK1G, CAMK4, BCKDK, MARK1, ACVR1C, CDK10, FYN, ARAF, EPHB1, MAP3K20, AURKA, LIMK1, MAP2K3, TGFBR1, STK32A, FGR, CAMK2G, PRKCI, PRP4K, MKNK1, TIE1, AKT1, GRK3, ACVR1, ACVR2A, FGFR3, PRKACG, PRKCB, PSKH1, PRKACA, ULK4, BMPR2, IKBKE, CSNK1G3, CDK11A, LMTK2, SIK1, MAPK9, MAPK14, RPS6KA3, IRAK3, ROS1, ULK2, TLK1, AXL, FASTKD5, RIOK1, PLK4, EPHA3, BMX, MAP3K15, TSSK3, FASTKD1, PXK, AKT3, ACVR1B, RIOK2, BUB1B, AURKC, HIPK2, STK3, DAPK1, KSR2, ULK3, MAPK13, ABL1, WNK4, ITK, IRAK2, CSNK1A1L, EPHA1, STRADB, HCK, CDK9, DMPK, PBK, RPS6KC1, SGK3, MAPK12, MAP3K19, CDK16, EIF2AK2, DCLK2, TNK2, EIF2AK1, JAK3, MAP3K7, CILK1, RIOK3, BRSK2, NEK8, PAK6, EPHA4, ERN1, PDK2, STK24, MYO3B, TESK2, MAPKAPK3, BMPR1B, TSSK2, EPHA7, CDK2, PDK4, RPS6KA6, RPS6KL1, CDK13, ACVRL1, PDK3, MAP4K5, CAMKK2, FASTKD2, COQ8B, MYLK3, PRKCZ, PDGFRB, CAMK2A, NLK, CDKL2, MAPK1, DYRK2, TSSK1B, RET, MTOR, PTK2, FES, DAPK2, LIMK2, PAK5, MAP4K1, EPHB6, DYRK1B, AURKB, PRKAA2, CSNK2A1, MOS, PRKG1, POMK, NEK7, PAK1, STK16, VRK2, RPS6KB1, STK25, CDK5, WNK1, SGK1, TSSK4, STK40, GRK6, PRKX, GRK2, OXSR1, TRIB3, MARK3, PINK1, CSNK2A2, SCYL2, FLT4, MAP2K2, MAP3K9, CAMK2B, MATK, NEK10, CAMK1D, RIPK3, MAP2K6, MAP3K13, MAPK4, PLK1, CASK, STK11, FRK, PDGFRA, PRKCE, PHKG2, CAMK2D, INSRR, BMP2K, YES1, NEK3, MAPK6, TRIB1, EIF2AK4, PKN2, MAST2, MAPK8, STK38, STK32B, NPR2, PIM1, EEF2K, CHEK2, ADCK5, CDK17, AAK1, CDK14, SIK2, PDPK1, MAPKAPK2, DDR2, PRKD1, MAPK7, RIPK1, EGFR, VRK1, CDK15, FGFR1, CDKL4, DSTYK, PSKH2, NEK11, DYRK3, WHR1, ADCK1, RPS6KB2, CDK20, RPS6KA1, CSNK1G1, MAPKAPK5, TAOK3, TLK2, NTRK2, TNK1, PRKAA1, NEK6, SNRK, PASK, RPS6KA4, PLK3, MAP3K8, NEK9, NTRK1, CDK4, SRPK1, CDK19, TRIB2, SLK, SYK, MAP4K3, DAPK3, STK38L, RPS6KA5, BRAF, SRC, RAF1, TBK1, PAK4, MAP3K6, ERBB4, PNCK, FASTK, MAPK10, PKMYT1, ALPK2, EPHA10, FER, STYK1, MAPK3, PRKCH, TGFBR2, NRBP1, MKNK2, DYRK4, MYLK4, STRADA, CSNK1G2, PRKCA, SRPK2, PRKACB, SCYL3, CLK3, PKDCC, PDK1, MARK2, PTK6, PAK2, ROR2, UHMK1, CLK2, GRK4, IGF1R, AMHR2, MAST1, JAK1, AKT2, ZAP70, CAMK1, TYRO3, MINK1, CHEK1, CDK7, CDK11B
